Gene lists read by software from the paper's tables and supplementary files (Rummagene). Names were converted to human gene symbols, whatever the organism studied; row order is not kept.

Genes (780): MED12, ID4, BIRC7, CHAD, WNT7A, PCK1, ZC3H14, GTF2H3, MPG, COL2A1, CYLD, ZIC2, FGF4, ZNF346, POLE2, EFNA3, MECOM, KDM6A, LFNG, MYB, DUSP8, PPP2CA, MET, RAC3, CEBPA, NOL7, FANCL, FGFR1, POLB, MAPK1, NUPR1, PPP2R2C, GFAP, CARD11, ARID1A, PPARG, BCL2L11, TRIM39, MAP3K13, COL4A3, IL22RA1, NGFR, BCOR, HPGD, POLR2H, AMER1, SOCS1, CACNG1, SMC1B, TIAM1, MSH2, RAC2, IL2RA, RHOA, GNAQ, BMP4, IL13RA2, ALK, DKK2, NKD1, PAX3, KIT, VEGFA, MAP3K1, SHC2, FGFR3, CASP7, PLA2G3, CDC25B, NOS3, PLA2G4A, RASGRP1, CDC6, ITGB3, PPP3R1, COL11A2, PBRM1, NUBP1, PDGFD, SPP1, HSPA1A, IL15, GATA1, SFN, MAP3K20, GATA2, TNFSF10, RELA, RAD52, MAPK12, FOXO4, ETV4, BMP7, WNT4, EFNA2, H3C10, SOS1, IRAK2, CACNA1C, KDM5C, MLF1, MAP3K8, ZBTB16, MLLT3, LEPR, NOTCH3, WNT2B, PLA2G4C, PIK3R1, PRPF38A, TLX1, DHX16, U2AF1, RAD50, POLR2J, CNOT4, HIF1A, FGF18, BAIAP3, BAP1, CDC25A, MAPK3, CDK2, FGF2, LAT, TGFB3, FAS, BMP6, TNFRSF10C, TSPAN7, CASP3, CDC14A, COL5A2, UBE2T, SHC4, TMUB2, MCM4, RNF43, CHEK2, POLD1, PBX1, HDAC4, COL11A1, TWIST1, CACNA1G, BRAF, MNAT1, CACNA1E, RFC4, FLT1, GADD45A, THBS1, RAD51, SMAD3, GNG7, PLCB4, FANCB, HDAC6, SAP130, AFDN, AMMECR1L, BDNF, CNOT10, CALML6, PMS2, PAK5, ATRX, PLD1, CASP9, MAPK10, HSPB1, MAPK8IP2, BCL2A1, SET, MAP3K14, CNTFR, CACNB3, LEFTY2, GHR, GRIN2B, HGF, SHC3, WNT3, DNAJC14, SUV39H2, TSC1, WNT5B, IL12A, WNT7B, GRB2, SOCS2, AKT3, RASGRF1, PRL, LAMC2, MTOR, TRADD, DKK4, PRKCB, HDAC5, FST, WNT10A, NF1, CACNA1H, GDF6, PDGFA, TNFRSF10B, GNA11, H3-5, DDB2, IL11, PLCG2, IL7R, TNR, CHEK1, TTC31, RPA3, BECN1, TLR2, SPRY1, CACNA2D2, PTTG2, EPOR, NOTCH1, IL1R1, FZD9, FGF21, IL7, GRIN1, MPL, ARID1B, ITGB6, NFE2L2, IL24, ALDH1A3, CACNA1D, MAPT, PLA2G10, COL24A1, TET2, CASP12, EYA1, INHBB, COL4A5, JUN, FANCA, RUNX1, MUTYH, PPP3R2, H3-3A, DDIT3, PDGFRA, SETBP1, COL3A1, CASP10, CDKN2B, VPS33B, CACNB4, TBL1XR1, NOTCH2, MLH1, CRLF2, BMPR1B, FGF1, SFRP1, SMAD9, HOXA11, MMP9, SOCS3, IL3RA, AMH, HELLS, SKP1, FUT8, CEBPE, FGF5, SHC1, RAF1, PIK3R5, CDC25C, SOX2, JAK2, CBL, PROM1, TNFRSF10D, BMP2, SLC4A1AP, ZKSCAN5, IL5RA, IRAK3, POLR2D, WIF1, IL20RB, PIK3R4, CREB3L1, SFRP4, SMARCA4, PPP3CA, PTPN5, ENDOG, EGFR, SGK2, ID2, RFC3, PPP2R2A, SSX1, MMP3, PLAT, SIN3A, CD19, DLL3, IGFBP3, PKMYT1, WNT11, SP1, STAG2, BID, HHEX, PLAU, MAML2, LAMA5, IGF1, TPO, KMT2C, SOX9, MAP3K5, NSD1, PRKAR1B, SRSF2, IL2RB, ZEB1, PPP2R1B, COL6A6, DUSP4, JAK1, FGF9, IL6, COL27A1, FASLG, TP53, H3C8, SOX17, HMGA1, NTRK2, LIG4, CLCF1, DUSP10, TMPRSS2, STAT1, PLA1A, IL12B, ARNT2, GNG12, WT1, MCM7, MAP2K6, AKT2, WNT2, FZD8, FGF3, APC, FN1, FGF20, UTY, RRAS2, IL12RB2, CDK4, LAMC3, IKBKB, FGF6, PIM1, CHUK, NFATC1, FGF7, RPS6KA6, USP39, FOXL2, BRCA1, CIC, LAMB4, UBB, SQSTM1, ITGB4, FCF1, CAPN2, CSF3R, EFNA5, LEP, FGF8, CSF1R, PPP2CB, DLL4, CUL1, CDKN1B, FAAP24, PPP3CB, GNAS, COL4A6, ACVR1B, FANCE, DUSP5, NPM2, SOST, MAPK8, BNIP3, LTBP1, KAT2B, ACVR2A, CDH1, CAMK2B, ITGA9, SYK, GADD45B, CACNA2D1, IL23R, PRKX, SNAI2, CDKN2A, FZD10, ITGA7, PLCB1, FLNC, HNF1A, FGF17, STAT3, CACNG6, FLNA, EFNA1, PRKACB, GRIN2A, GPC4, PPP2R5E, CTNNB1, TGFBR2, BIRC3, HMGA2, HSPA2, EDC3, ARMH3, BCL2L1, BAX, ITGA3, IGF1R, IBSP, PIK3CG, PTPN11, POLD4, SMO, ERBB2, MRPS5, PRDM1, PDGFRB, IRS1, FGFR2, PIAS1, NGF, FBXW7, ITGA8, BMP8A, SMC1A, IL13, TSHR, RIN1, NF2, KRAS, IL23A, E2F5, NSD3, LAMA1, RBX1, RPS27A, AR, CDC14B, TNFAIP3, TCL1B, IFNA2, COL1A2, EIF2B4, ASXL1, CBLC, THBS4, PAX5, FGF22, NTRK1, FANCF, CD40, JAK3, IL1RAP, ITGB7, CREB3L4, RUNX1T1, PTPRR, EZH2, MAP2K1, IL20RA, CALML3, FLT3, APH1B, PRKACG, CREB3L3, DTX3, SKP2, MMP7, WEE1, AXIN1, INHBA, MAP1LC3B, HES5, WNT10B, GZMB, H2AX, CACNB2, HDAC3, BMP5, DKK1, KMT2D, NBN, MAD2L2, PRMT8, IL6R, WNT16, SIRT4, NOG, CALML5, SOS2, IKBKG, MGMT, GNG4, TCF7L1, HSP90B1, DLL1, PPM1D, SETD2, STAT4, NSD2, FGF10, IDH1, TCF3, SNAI1, SFRP2, PRKAR2A, BCL2, MTMR14, PRLR, FZD2, FGF12, HDAC10, IL10, RAD21, MSH6, TGFB2, CD14, RAC1, VEGFD, SF3B1, PPME1, SPRY4, PRKDC, DUSP6, FGFR4, PTCH1, PLCE1, ATR, EGF, PIK3CB, KLF4, WNT6, HOXA10, SPOP, CSF2, NFKBIZ, PRKAA2, ITGA6, MFNG, CREBBP, TFDP1, CIP2A, ACAD9, LAMA3, NUMBL, FGF13, SMAD4, NFKBIA, MDC1, NASP, IFNA17, PAK3, SMC3, NODAL, TGFB1, AGK, PIK3R2, PTCRA, B2M, FEN1, IL11RA, SF3A3, DTX1, CACNA2D4, NTHL1, MAP3K12, MYC, MYD88, CSF3, COL4A4, COL1A1, GATA3, RASGRF2, GSK3B, ALKBH3, ETV1, STMN1, GAS1, DUSP2, CDC7, ITGA2, IL1A, SPRY2, IFNG, ABL1, RASAL1, PTPA, CASP8, TSLP, PHF6, LIFR, TLK2, IL1R2, HES1, MPO, ETS2, DAXX, STK11, CDKN1A, RELN, PAX8, PRKACA, TTK, MEN1, PRKCG, NPM1, VHL, RXRG, ARID2, NES, ETV7, PRKAR2B, JAG1, PGF, THEM4, COL5A1, EPHA2, ID1, ZNF384, NFKB1, ZBTB32, FGF16, CREB5, DNMT3A, CDKN1C, IDH2, FZD7, CDK6, HDAC1, COMP, TLR4, ANGPT1, PLA2G5, HDAC11, PTEN, FOS, FUBP1, BAMBI, ATM, PLA2G4E, DDIT4, NCOR1, E2F1, HSPA6, PIK3CA, PCNA, PML, MCM5, RBM45, PPP2R1A, PRKCA, GADD45G, FZD3, AKT1, DTX4, DDX50, SMAD2, FGF19, WNT5A, HDAC2, MYCN, LAMB3, EIF4EBP1, TNC, JAG2, IL22RA2, ITGB8, MDM2, SIX1, PPP2R5A, PIK3R3, GPATCH3, PLA2G2A, MAP2K4, VEGFC, KITLG, TNN, EP300, FANCG, LEFTY1, RASGRP2, PBX3, MAPK9, PPARGC1A, GLI3, TRAF7, LRP2, FGF14, LIF, HOXA9, PPP2R2B, PITX2, LEF1, FOSL1, GRIA3, RB1, ZNF143, COG7, OSM, AXIN2, CACNA2D3, NTF3, H3C2, IFNA7, RPS6KA5, CD44, GNGT1, PDGFB, BRIP1, SMARCB1, IL3, NR4A3, CACNG4, MCM2, MAPK8IP1, PLA2G4F, IL1B, TNF, PTPRD, EPO, PIK3CD, CXXC4, XPA, CDKN2C, NR4A1, CDKN2D, IL19, ALKBH2, HRAS, FGF23, ACVR1C, FGF11, HHIP, CXCL8, TNFRSF10A, RASA4, GLI1, NRAS, MAP2K2, MRM2, PDGFC, BRCA2, BAD, RET, DNMT1
Column: noac220_suppl_supplementary_table_s2.xlsx-mRNA_Expression_Probes-Gene
Caption: USA spiked with 30 additional genes implicated in autophagy, EMT and DNA repair processes (**Supplementary Table2**)  Click here for additional data file

Genes (15): PTEN, PIK3CA, IDH1, BCL6, PTPN11, TP53, GNAQ, RB1, BRAF, PBRM1, SF3B1, PIK3R1, DTD2, EGFR, HNF1A
Column: noac220_suppl_supplementary_table_s3.xlsx-AllMutations-HOTSPOT_GENE
Caption: latter being present only at a very low rate (Supplementary Figure 3A and B, **Supplementary Table3**)  Click here for additional data file

Genes (18): BRAF, MAGIX, ANKRD30B, CSNK1G1, RB1, TP53, PTPRD, CAND1, SLIT2, PTPN11, CDKN2C, SLC25A5, CREBBP, PTEN, EGFR, PIK3CA, PIK3R1, SLC25A11
Column: noac220_suppl_supplementary_table_s3.xlsx-AllMutations-HOTSPOT3D_GENE
Caption: latter being present only at a very low rate (Supplementary Figure 3A and B, **Supplementary Table3**)  Click here for additional data file

Genes (263): SOCS2, WEE1, MYD88, RUNX1, PPP3CB, POLR2J, IGFBP3, FGF7, SOCS3, NUBP1, SOCS1, PPP3CA, COL5A2, RASGRP1, SMC1A, MMP9, FGF5, PTPN5, RELN, FUT8, MAML2, NUPR1, CDKN2D, WNT7A, SP1, DTX3, H3C8, CDK6, IFNA17, PLCB1, CACNA1E, VEGFD, PPP2R5A, RPS6KA6, STAT3, BAX, KRAS, MCM5, SPRY1, SNAI2, MAPK8IP1, ERCC6, FGF17, ACVR1B, GRIN2B, MAPK3, CAMK2B, TSC1, HSP90B1, EZH2, APC, RASGRP2, MAP2K4, FOXO4, LIF, MAP1LC3B, TTK, PRKACB, EFNA3, RASGRF2, HDAC1, FANCE, RUNX1T1, MAP2K1, FGF22, BAP1, POLD1, SHC1, PGF, NOTCH1, FGF9, NODAL, POLE2, PRKAR2B, FGFR3, CACNA2D2, BRIP1, MCM7, GADD45A, CACNG1, RASGRF1, DKK4, MAP3K20, CDK2, FGFR2, SF3A3, COL5A1, ARNT2, PTEN, H3C10, FAAP24, SIRT4, CHEK2, E2F5, PPP2R5E, FGF14, FGF12, IFNA2, MDM2, BRAF, FBXW7, CACNB2, TRAF7, PCK1, PPP3R2, RASAL1, HGF, PLA2G2A, DUSP8, MYC, PRMT8, ARID2, HDAC11, MMP7, ACVR1C, BAIAP3, TSPAN7, IL2RB, CCND1, COL3A1, PPP2R1A, TP53, PPP2R2C, VPS33B, ETS2, RPS6KA5, PPARG, CCNA2, COL1A2, ARMH3, SMO, LIG4, FN1, CCNB1, NFATC1, FGF13, GNAQ, IKBKB, MAPK10, CDC25A, EFNA5, LEFTY2, FZD9, PTPA, TIAM1, HELLS, BMP6, RXRG, STAT4, PRKACA, PTPRR, STMN1, PPP3R1, NFE2L2, FLT3, MAPK8IP2, CACNA1D, PAK5, CHAD, HDAC4, LRP2, JAG2, GNG12, PDGFRA, RELA, WIF1, IL12A, COL1A1, PTPN11, MAD2L2, COMP, MAPK9, ALKBH2, COL24A1, FGF1, MUTYH, PKMYT1, BRCA2, MPO, EIF4EBP1, CACNA1C, NPM1, TLK2, IL2RA, WNT7B, CD14, PAK3, PRKAR1B, MPL, NPM2, CACNA2D3, WNT10B, JAK2, AKT3, GRIN2A, CYLD, BCL2, TNF, TTC31, RET, CD44, CACNB4, PRKCB, CREBBP, LEPR, KIT, GRIN1, CHEK1, CACNB3, CDK4, HSPA6, SPRY4, PIK3R1, PPP2CA, SOX2, IFNG, MAP3K14, PRKCA, IL12RB2, PRKDC, PCNA, IDH1, WNT5A, CDKN1A, DDB2, FLNA, SMAD4, RFC4, ABL1, MAP3K5, MAPK1, HHIP, H3C2, CREB3L4, B2M, FANCC, SHC3, LTBP1, PTPRD, TNFRSF10B, MCM2, HSPA1A, PPME1, TNC, H3-3A, HSPA2, PRKCG, PLA2G4C, HDAC5, HES5, MAPK8, CACNA1G, PTTG2, PIK3CB, MAP3K13, PPP2R2B, MAPT, BCL2L11, SKP1, CCNA1, PRKAA2, NOTCH2, SLC4A1AP
Column: noac220_suppl_supplementary_table_s4.xlsx-DEmRNAs-gene
Caption: and BCL2 and downregulation of MDM2 and LEFTY2 in recurrent tumors (Figure 3B–C, upper; **Supplementary Table 4**)  Click here for additional data file

Paper: PMC10076939
